Source: Rummagene, which extracts columns of genes from supplementary tables. Genes are given as human symbols even where the study used another organism, and not in the table's order.

Genes (6): MEIG1, PITRM1, PSG1, SLC7A8, TNNI3, ZNF860
Column: v1.xml-Table_4-Gene

Paper: PMC4713376
